Paper: PMC10511667
Gene lists read by software from the paper's tables and supplementary files (Rummagene). Names were converted to human gene symbols, whatever the organism studied; row order is not kept.

Column: NIHMS1895570-supplement-4.xlsx-Sheet1_Gene_sets-Unnamed_8
Caption: shared between human MS oligodendrocyte and mouse CPZ signatures (Figures S2K–S2N; Tables S2 and **S3**)
Genes (59): LUZP2, ACTG1, LRP1B, MAG, MDGA2, MFGE8, CARNS1, TUBB4A, SLAIN1, PLP1, H1-10, H3-3B, ACTB, FMNL3, GRIK2, CNP, NKAIN2, PTMA, DHCR24, CNTN1, PHLDB1, RBFOX1, BSG, ABCA2, TMEM151A, MIF, TF, TRIM2, RPL18, PPP1R14A, SOX8, MBP, ST6GALNAC3, UGT8, IL1RAPL1, FMN1, SIRT2, KCTD8, ZEB2, SCD, SGCZ, PCBP4, RPS27, REEP3, CHADL, APBB1, APLP1, MVB12B, CDC42, GPD1, ANLN, VWA1, RPS28, TMEM178A, RPS19, ABHD17A, RANBP17, CNTN2, MAPK8IP1

Column: NIHMS1895570-supplement-4.xlsx-Sheet1_Gene_sets-Unnamed_10
Caption: shared between human MS oligodendrocyte and mouse CPZ signatures (Figures S2K–S2N; Tables S2 and **S3**)
Genes (22): SGCZ, GRIK2, VWA1, PLCB1, PLP1, ABCA2, MDGA2, MBP, LUZP2, CNTN1, DHCR24, LSAMP, HIBCH, CNP, HMGCS1, GRIN2A, SCD, MTCH1, NLGN1, SLC26A3, APLP1, LRP1B

Column: NIHMS1895570-supplement-4.xlsx-Sheet1_Gene_sets-Unnamed_12
Caption: shared between human MS oligodendrocyte and mouse CPZ signatures (Figures S2K–S2N; Tables S2 and **S3**)
Genes (29): SMAD2, AMER2, DNAJB1, TMPRSS5, USP34, PTPRK, MYCBP2, ARFGEF1, NDRG1, MBP, KIZ, LRP1B, TUBB4A, PCDH9, HSP90AA1, MPHOSPH8, CDKAL1, CALD1, PLP1, PRRG1, NALCN, EMC10, PABPC1, ITSN2, CDK13, HSPB1, NCOA1, TCF25, FOS

Column: NIHMS1895570-supplement-4.xlsx-Sheet1_Gene_sets-Unnamed_14
Caption: shared between human MS oligodendrocyte and mouse CPZ signatures (Figures S2K–S2N; Tables S2 and **S3**)
Genes (226): CCT5, XPO1, HIBCH, ADAM10, MAN2A1, AGTPBP1, RHOBTB3, MSI2, LRIG1, CCT3, HSPA1B, UBQLN1, HSPA8, RASGRF1, GRM3, BCL6, PAPOLA, SOS1, OSBPL1A, MAP2, P4HA2, NEDD4L, HMGCS1, ATP11A, AATF, NAV2, RAB3IP, CDH8, SOD1, BCL2, PPM1K, ITPRID2, SORL1, RANBP17, MBOAT2, PEX5L, TCP1, DNAJA1, P4HA1, LDLRAD3, TRIM26, GPC5, KANSL1L, TPT1, HSPA4L, NOP58, GALNT13, IRS2, CRYAB, HERC4, MRPS6, SETD5, FXR1, ZDHHC20, IGF1R, MAPK10, HSPA9, UTY, ANLN, USPL1, SEM1, SGCZ, NFAT5, ELOVL5, CNOT2, DPY19L1, SKIC8, UBB, TMEM178A, HSPE1-MOB4, CDK19, AHCTF1, INPP5F, ABCA9, PICALM, STAT3, RALY, ANKUB1, ENO4, ADGRB3, TSC22D2, ELL2, LCOR, CADM2, IL6ST, PTP4A2, YWHAG, MIB1, PLPP4, CCDC88A, MPDZ, MDGA2, CCT4, MFAP3L, ABCA8, HSP90B1, MXD1, PPP1R15A, PHACTR1, SORBS1, GPBP1, HSP90AA1, ARRDC3, MYRIP, MCU, BACE2, AHSA1, ABCA6, PGAP1, SLC27A6, SESN3, CACYBP, PCGF5, HSPA6, KIF5B, PRKCA, KCTD8, HMGB1, COPA, YTHDC1, KIF13B, FDFT1, SUGT1, GRIA2, ATP2C1, CDKL1, HSP90AB1, FOS, STIP1, LHFPL6, PDE4DIP, PTGES3, HSPA4, NAMPT, SVIP, CAST, EPB41L2, CAMK2D, CLK1, HSPA1A, SHMT1, SPATS2L, ABHD3, TRA2B, PRKD1, HSPD1, WAC, TLE4, ADGRL3, ARHGAP32, TOP1, ZCCHC2, RTN4, YWHAQ, SNAP23, NUDT9, SEMA4B, HSPB1, MEIS2, ARHGAP5, ST6GALNAC3, RELN, PGK1, DNAJB6, SERPINH1, HIVEP2, DYRK1A, RNF152, PRMT3, RRAGD, ADAM9, CALN1, PLCG2, DNAJA4, SNX25, CREBRF, MAP2K4, AZIN1, NUFIP2, PTPN13, OGA, LGR4, PDS5B, PLOD3, FKBP4, PROX1, QDPR, FGFR1, HBP1, ZFAND5, MORF4L2, SFMBT2, SQLE, SNX3, GLUL, MT-ND3, IQGAP1, UBC, KLF6, DCC, INSIG1, SRPRB, LRP1B, CNTN1, PPP2R2A, UBE2D3, JUN, HSPH1, CHORDC1, ITGB3BP, TENT4B, ARHGAP12, UBE2B, GRIA4, BAG3, CA2, NUDC, ST13, HNRNPU, GIPC2, CTNNA1, MSMO1, HMGCR, NAA16, TANC1, DNAJB1

Column: NIHMS1895570-supplement-4.xlsx-Sheet1_Gene_sets-Unnamed_16
Caption: shared between human MS oligodendrocyte and mouse CPZ signatures (Figures S2K–S2N; Tables S2 and **S3**)
Genes (242): GRIA4, SNX3, HSPH1, SORL1, UBC, NAV2, CALN1, MYRIP, HSP90B1, TUBB2B, MT-ATP6, PHACTR1, TENT4B, PLCXD1, CERCAM, MAPK10, TPST1, HNRNPU, ATP11A, PDE4DIP, ALDH3A2, AZIN1, DYNLL1, RRAGD, SETD5, RPL19, MXD1, APOE, TRA2B, P4HA1, TCEAL9, FDFT1, IQGAP1, INSIG1, GALNT15, MT-CO2, DNAJB1, GAPDH, RPL30, SFMBT2, RPL10, MT-ND3, OGA, ACTG1, ABCA9, MT-CO1, SH3BP5, MT-ND4, RASGRF1, BNIP3L, RPL37A, SAMD4A, LGR4, FAM107A, HSPE1-MOB4, ELL2, FUT9, IFNGR1, GPR155, YTHDC1, HSPA1A, HSPA9, SERPINH1, PRKCA, SREBF2, ZDHHC20, TMSB4X, RAB3IP, HMGCR, AHSA1, SEMA4B, XPO1, UBE2B, HSP90AA1, RPS2, SLC6A6, EEF1A1, ADGRL3, HSP90AB1, UHRF2, RALY, NTRK2, DPY19L1, SLC26A3, BCL6, YWHAG, SOD1, LURAP1L, IRS2, PTPRM, FXR1, KIAA0586, TAF1D, DYRK1A, B4GALT5, COPA, IL6ST, EIF1, ADAM9, LDLRAD3, USP32, PGAP1, FKBP4, HIBCH, MDGA2, HSPB1, GPCPD1, KCNIP4, RHOBTB3, B2M, SELENOP, GFAP, PAPOLA, ELOVL5, SUGT1, CAMK2D, MAP2K4, HSPA4, BNIP3, H3-3B, PLCG2, PSAP, GLUL, SORBS1, UBB, SPATS2L, HSPD1, PTPN13, PLOD3, TMEM178A, ITPRID2, RPS19, TANC1, RELN, PDIA6, ENO1, CHORDC1, S100B, CRYAB, CLK1, NEDD4, DNAJA1, ARRDC3, NEDD4L, BACE2, LINGO1, PGK1, MT-CO3, LRIG1, LHFPL3, MORF4L2, CAST, SH3RF1, USPL1, UBQLN1, MT-CYB, HSPA4L, CD47, MTCH1, TUBA1B, YARS1, INPP5F, DCC, FN3K, ATP2B4, KIF5B, RANBP17, SNAP23, TOP1, PCGF5, KAT6A, ASAP1, SLC3A2, ABHD3, ATP2C1, HP1BP3, PPP2R2A, EFR3B, FGFR1, FTL, STAT3, MSI2, BAG3, CCT4, KCNMB4, HERC4, WAC, SQLE, CACYBP, CREBRF, TPT1, LRP4, LRP1B, GPC5, HSPA8, HSPA5, NFAT5, KLF6, SGCZ, DNAJA4, STIP1, KCND3, COL18A1, ETV6, MT-ND2, NUDC, NAMPT, ST13, TCP1, NAA16, ZFAND5, PDS5B, PDXK, XYLT1, MSMO1, BAALC, HMGCS1, RPS6, HSPA1B, CTNNA1, SKIC8, MT-ND1, RASGEF1B, CARS1, GPBP1, LDLR, FOS, DHFR, UBE2D3, ABCA6, CCT5, HAPLN2, CLU, IFI16, PTGES3, NOP58, RPL13, ELF2, DNAJB6, ACTB, ST8SIA5, CCT3

Column: NIHMS1895570-supplement-4.xlsx-Sheet1_Gene_sets-Unnamed_18
Caption: shared between human MS oligodendrocyte and mouse CPZ signatures (Figures S2K–S2N; Tables S2 and **S3**)
Genes (94): FMN1, MITF, NPL, FNIP2, ZNF804A, TRHDE, OLR1, WIPF3, MYO1D, DNAAF9, PPT1, FAM20A, NCEH1, SLC18B1, SRGAP3, IL18, APOE, PRKCE, PDGFC, MAN1A1, CEBPD, SPP1, GPNMB, PLD3, CADM1, GLDN, MERTK, PLA2G7, PSAP, KIF26B, KCNMA1, CD81, PIK3IP1, A2M, CEBPA, PIK3R5, SERPINE1, SLC1A3, ABCA1, RASAL2, MAFB, CPVL, CTSL, XYLT1, NHSL1, DLEU7, PTPRG, FARP1, RNF13, PPARG, EYA2, TBC1D16, DPEP2, CD84, FRRS1, SPIRE1, LPL, HGF, ATG7, CPM, STARD13, TNFAIP2, GAS7, CTSB, GALNT10, ARHGAP24, SUSD1, ITGAV, SAMD4A, DMXL2, TTC7B, ASTN2, TMEM117, DPYD, NUPR1, AP1B1, DENND4C, TPRG1, APOC1, LIPA, SIGLEC8, BNC2, FTL, ASAH1, C1QC, C1QB, LIMS1, CDK14, RAD51B, TREM2, DENND2B, GK, MSR1, SCIN

Column: NIHMS1895570-supplement-4.xlsx-Sheet1_Gene_sets-Unnamed_21
Caption: shared between human MS oligodendrocyte and mouse CPZ signatures (Figures S2K–S2N; Tables S2 and **S3**)
Genes (99): JUN, SRP14, MT2A, SOD1, SOX9, RPL28, S100B, GAPDH, ID4, METRN, PSAP, FTL, TMSB4X, SSPN, ACTB, CKB, ACTG1, ANXA1, SPARCL1, PPP1R1B, ITM2B, IFITM3, PMP2, SRP9, FAM107A, NUPR1, ID3, TSC22D4, S100A10, PEBP1, GJA1, HSPA1A, AGT, UBB, MARCKS, CEBPD, ZFP36L2, RPL18, CD81, CSRP1, B2M, GLUL, SERF2, RPL19, CALM1, SARAF, CLU, CRYAB, IRF2BP2, AQP1, PRDX1, CFL1, FBXO2, IGFBP7, DDR1, TSC22D1, PKM, TUBB2B, EEF1A1, RPL13, HSPA1B, HSPA8, CST3, TTYH1, GABARAPL2, H3-3B, TUBA1A, CPE, APOE, TPT1, DDIT4, RPL41, RPL15, HSPA5, VIM, PEA15, ENO1, RPS15, RPL10, RPS9, PTMA, SPARC, RPS19, EIF1, FTH1, AQP4, TXNIP, PBXIP1, RHOB, ITM2C, CAPS, JUND, UBC, TMBIM6, S100A6, TXNRD1, TUBA1B, ENHO, GFAP

Column: NIHMS1895570-supplement-4.xlsx-Sheet1_Gene_sets-Unnamed_23
Caption: shared between human MS oligodendrocyte and mouse CPZ signatures (Figures S2K–S2N; Tables S2 and **S3**)
Genes (73): TTYH3, CTSS, ACTN1, TMSB10, AHR, LGALS1, RPS18, CD74, PTMA, RAB31, SH3BGRL3, SDCBP, LTA4H, BRI3, PABPC1, LYZ, NPC2, H3-3A, ITGB2, ABCA1, MS4A6A, ASAH1, MAFB, RPLP1, FXYD5, CRTAP, FTH1, PSAP, MT-CO1, CTSD, BCL11A, GAPT, FTL, SNX3, CTSL, UCP2, IFITM3, PLD3, VIM, AP1S2, CAPG, FCER1G, CPVL, CFL1, S100A11, APOE, APOC1, CPM, LGALS3, PLTP, GPX1, MSR1, TGFBI, CD163, LSP1, VAMP8, ANXA2, PLAUR, TYROBP, DSE, DAB2, SAMHD1, RPL18A, B2M, GRN, FCER1A, TMSB4X, RAP2B, GSTP1, CD9, GPNMB, LPL, LIPA
